Paper: PMC11196691
Source: Rummagene, which extracts columns of genes from supplementary tables. Genes are given as human symbols even where the study used another organism, and not in the table's order.

Column: 41598_2024_Article_65262.nxml-Table_3-Parameter; 41598_2024_65262_MOESM1_ESM.docx-5-Unnamed_0
Genes (12): CCL2, IL13, CCL3, TNF, IFNG, IL17A, IL10, SELP, SELE, IL4, CXCL10, IL6
